Paper: PMC4504166
Gene lists read by software from the paper's tables and supplementary files (Rummagene). Names were converted to human gene symbols, whatever the organism studied; row order is not kept.

Column: 12918_2015_177_MOESM5_ESM.xls-Quality_filtered_IDs-Gene_name
Genes (54): EGFR, RAG2, PDLIM5, CSF1R, FAM78B, HPGD, CHRM1, ANXA5, LGALS2, IRS1, KCNMB1, GABRA1, EIF4G3, CTNNB1, FBXO32, CSF3R, PARP1, PARVA, MIF, DSP, CTNNA3, LIF, RARB, EGLN3, NPY, C6, THRB, RCSD1, OPRM1, MC2R, PRR16, VIM, CHRM3, PRKCG, PBX1, CRYAB, FOSL1, CYP2C8, DES, CA4, FHL2, SRSF2, PIK3CG, PRKCA, CHRNA3, CA7, CHRNA4, PITX2, KCNQ1, CACNA1E, COL5A2, TGFBR3, ADARB2, PLA2G6
